Paper: PMC11452994
Source: Rummagene, which extracts columns of genes from supplementary tables. Genes are given as human symbols even where the study used another organism, and not in the table's order.

Column: 13148_2024_1744_MOESM2_ESM.xlsx-B_Controls-Unnamed_4
Genes (40): MEST COL4A2 ERLIN2 OSCP1 L3MBTL1 TIGD7 PEG10 CHD7 ZDBF2 SMOC2 CDC16 BLCAP ICOSLG MAGEL2 FAM50B TUBGCP5 HERC3 IGF2R PLAGL1 LIPI SNU13 DLK1 PYHIN1 ZNF597 SORD CIMAP2 NDN RB1 BRDT NNAT WDR27 GRB10 JAKMIP1 MAD1L1 SVOPL IGF1R OBSCN GET1 GNAS HM13
